Paper: PMC12624014 (part 1 of 2)
Source: Rummagene, which extracts columns of genes from supplementary tables. Genes are given as human symbols even where the study used another organism, and not in the table's order.

Column: 41419_2025_7799_MOESM1_ESM.pdf-2-Unnamed_0
Genes (9): ANGPTL4, CDH1, KLF4, PDK4, PLIN2, PPARA, PPARD, PPARG, RPS6

Column: 41419_2025_7799_MOESM1_ESM.pdf-11-AADAC
Genes (26): AASS, ABAT, ABCA1, ABCA6, ABCB1, ABCB4, ABCG5, ABCG8, ABI3, ABR, ACAA1, ACACB, ACKR3, ACMSD, ACOX2, ACSM3, ACSM5, ACTG2, ACTL8, ACTN1, ADAP2, ADCY3, ADH1A, ADH1B, ADH1C, CDH11

Column: 41419_2025_7799_MOESM1_ESM.pdf-13-CCDC178
Genes (49): CCDC80, CCK, CCL2, CCNA2, CCNB1, CD109, CD70, CD83, CDA, CDC20, CDC45, CDCA2, CDCA5, CDCA7, CDCA8, CDH1, CDH11, CDH16, CDK1, CDO1, CDR2L, CDT1, CEBPA, CEMIP, CENPA, CENPF, CENPM, CENPU, CENPW, CEP55, CFAP70, CFB, CFH, CFHR1, CFHR2, CFHR4, CHAF1B, CHI3L2, CHN2, CHST3, CIB2, CIDEB, CIT, CKAP2L, CKS2, CLDN14, CLDN3, CLRN3, CLU

Column: 41419_2025_7799_MOESM1_ESM.pdf-14-F5
Genes (40): F7, F9, FABP1, FAM111B, FAM151A, FAM167A, FAM20A, FAM81A, FANCA, FANCI, FAP, FAXDC2, FBLIM1, FCGRT, FEN1, FETUB, FGA, FGB, FGG, FGL1, FHL2, FILIP1L, FLNA, FMO5, FOLH1, FOXL1, FOXM1, FPR1, FRMD5, FRMD6, FRY, FST, FSTL3, FXYD3, FXYD5, FYN, FZD2, FZD4, G6PC1, GASK1B

Column: 41419_2025_7799_MOESM1_ESM.pdf-16-KLKB1
Genes (9): KNG1, KRT34, KRT4, KRT5, KRT6A, LAD1, LARP6, LDHD, LEAP2

Column: 41419_2025_7799_MOESM1_ESM.pdf-17-PRSS23
Genes (48): PSG3, PSG5, PSG8, PTTG1, PTTG2, PTX3, RAB17, RAB3C, RAB7B, RAC2, RACGAP1, RAD51, RAD54L, RASGEF1B, RASSF2, RBP4, RBP5, RDH12, RDH16, RDH5, REEP6, RGN, RHOBTB1, RHOU, RIBC2, RIN1, RMI2, RNF125, RNF152, RNF43, ROR2, RORA, RORC, ROS1, RRAD, RRM2, RUNDC3B, RUNX1T1, RUNX2, S100A11, S100A2, S100A3, S100A4, SAA4, SAMSN1, SCGB1D1, SCGB1D2, SCGN

Column: 41419_2025_7799_MOESM1_ESM.pdf-18-SERPINA2
Genes (42): SERPINA3, SERPINA4, SERPINA6, SERPINA7, SERPINC1, SERPIND1, SERPINE1, SERPINF1, SERPINF2, SERPING1, SFN, SHCBP1, SHMT1, SKAP1, SLAMF7, SLC10A1, SLC15A1, SLC16A4, SLC17A3, SLC17A4, SLC22A1, SLC22A7, SLC22A9, SLC23A1, SLC25A33, SLC25A42, SLC26A2, SLC27A2, SLC27A5, SLC28A1, SLC29A1, SLC2A14, SLC2A2, SLC30A10, SLC37A2, SLC37A4, SLC38A3, SLC39A5, SLC40A1, SLC46A1, SLC47A1, SLC67A1

Column: 41419_2025_7799_MOESM1_ESM.pdf-19-SLC7A7
Genes (47): SLCO1B1, SLCO2B1, SLIT1, SMLR1, SMOC1, SMPDL3A, SMPX, SNTB1, SORBS1, SORBS2, SORD, SORL1, SOWAHA, SPAG5, SPANXA1, SPANXB1, SPANXC, SPARC, SPARCL1, SPC24, SPC25, SPINK1, SPOCD1, SPP2, SRD5A2, SRGN, SRPX, SRPX2, SRRM3, ST6GAL1, STARD10, STK39, STMN1, SULT1C2, SULT2A1, SUN3, SYNC, SYT13, SYT7, SYTL1, SYTL2, TACC3, TAT, TBC1D2, TCEAL5, TCEAL6, TDO2

Column: 41419_2025_7799_MOESM1_ESM.pdf-20-TNFSF10
Genes (29): TNFSF4, TNFSF9, TNNT1, TNS4, TOP2A, TP53I11, TPM1, TPM4, TPX2, TRIML2, TRIP13, TRIP6, TSKU, TSPAN33, TST, TTC39C, TTK, TTPA, TTR, TYMS, UBE2S, UGT2B10, UGT2B11, UGT2B15, UGT2B4, UGT2B7, UHRF1, UNC13D, UNC5CL

Column: 41419_2025_7799_MOESM1_ESM.pdf-21-TEF
Genes (14): CDC50B, TENM2, TF, TGFB2, THSD1, TK1, TM4SF1, TM4SF5, TM7SF2, TMEM132A, TMPRSS2, TMPRSS6, TMSB15A, TNC

Column: 41419_2025_7799_MOESM1_ESM.pdf-22-Gene_Symbol
Genes (86): A1BG, A1CF, A2M, A4GALT, AADAC, AAK1, AAMDC, AARS1, AARS2, AASS, AATF, ABAT, ABCA1, ABCA12, ABCA5, ABCA6, ABCA9, ABCB1, ABCB10, ABCB4, ABCC1, ABCC2, ABCC3, ABCC5, ABCC6, ABCE1, ABCG5, ABCG8, ABHD14A, ABHD15, ABHD17B, ABHD5, ABHD6, ABI3, ABL1, ABL2, ABLIM1, ABLIM2, ABR, ABRACL, ABTB1, ACAA1, ACAA2, ACACB, ACAD10, ACAD11, ACADL, ACADM, ACADSB, ACADVL, ACAP3, ACAT1, ACAT2, ACBD4, ACBD5, ACBD7, ACE, ACKR3, ACLY, ACMSD, ACO2, ACOT1, ACOT13, ACOT8, ACOT9, ACOX1, ACOX2, ACP1, ACSF2, ACSL4, ACSL5, ACSM2B, ACSM3, ACSM5, ACSS1, ACSS2, ACTA2, ACTB, ACTBL2, ACTG1, ACTL6A, ACTL8, ACTN1, LMTK1, PRXL2C, SDHAF3

Column: 41419_2025_7799_MOESM1_ESM.pdf-23-ACTR3
Genes (87): ACTR6, ACY1, ACY3, ACYP1, ACYP2, ADA, ADAM10, ADAM12, ADAM17, ADAM33, ADAM8, ADAMTS10, ADAMTS7, ADAMTS9, ADAMTSL4, ADARB1, ADARB2, ADAT3, ADCY3, ADCY4, ADH1A, ADH1B, ADH1C, ADH4, ADH5, ADH6, ADHFE1, ADI1, ADM, ADM2, ADNP, ADORA2B, ADPGK, ADRA1A, ADRM1, ADSS1, AEN, AFAP1L1, AFF4, AFM, AFP, AFTPH, AGBL3, AGFG2, AGL, AGMAT, AGMO, AGO2, AGO3, AGPAT2, AGPAT3, AGPAT4, AGPS, AGR2, AGRN, AGT, AGTRAP, AGXT, AGXT2, AHCYL2, AHDC1, AHNAK, AHNAK2, AHR, AHSG, AIF1L, AIFM1, AIFM2, AIG1, AJUBA, AK2, AK3, AK4, AKAP11, AKAP12, AKAP7, AKAP8L, AKAP9, AKIRIN2, AKR1A1, AKR1B1, AKR1B10, AKR1C1, COQ8A, CRYBG2, GPAT4, TLE5

Column: 41419_2025_7799_MOESM1_ESM.pdf-24-AKR1C3
Genes (84): AKR1C4, AKR7A2, AKR7A3, AKR7L, AKT3, ALAD, ALB, ALCAM, ALDH1A1, ALDH1L1, ALDH2, ALDH3A1, ALDH3A2, ALDH3B1, ALDH4A1, ALDH5A1, ALDH6A1, ALDH7A1, ALDH9A1, ALDOB, ALDOC, ALG2, ALKBH2, ALKBH3, ALKBH4, ALKBH5, ALKBH7, ALMS1, ALOX5, ALPG, ALPK1, ALPP, AMACR, AMBP, AMD1, AMDHD1, AMDHD2, AMFR, AMMECR1, AMN, AMOTL1, AMOTL2, AMPD2, AMPH, AMTN, AMY1C, ANAPC11, ANAPC16, ANG, ANGPT1, ANGPTL3, ANGPTL4, ANK1, ANK3, ANKHD1-EIF4EBP3, ANKLE2, ANKMY1, ANKRA2, ANKRD11, ANKRD12, ANKRD13B, ANKRD16, ANKRD18A, ANKRD18B, ANKRD2, ANKRD28, ANKRD29, ANKRD33, ANKRD33B, ANKRD36, ANKRD37, ANKRD39, ANKRD46, ANKRD52, ANKS6, ANLN, ANP32B, ANP32E, ANTXR2, ANXA1, ANXA10, ANXA13, ANXA2, SLF1

Column: 41419_2025_7799_MOESM1_ESM.pdf-25-ANXA3
Genes (89): ANXA4, ANXA5, ANXA7, ANXA8L1, ANXA9, AOX1, AP1G2, AP1S3, AP3D1, AP3S1, AP3S2, AP4E1, APBB1IP, APBB2, APCDD1L, APCS, APEX1, APH1B, APMAP, APOA1, APOA2, APOA5, APOB, APOBEC3B, APOBEC3C, APOBEC3F, APOC1, APOC3, APOE, APOH, APOM, APOO, APOOL, APP, APPL2, AQP11, AQP3, AQP5, AQP7, AQP9, AR, ARAP2, ARCN1, AREG, ARF5, ARFGAP1, ARFGAP2, ARFGAP3, ARFRP1, ARG1, ARHGAP18, ARHGAP28, ARHGAP33, ARHGAP35, ARHGAP4, ARHGAP42, ARHGAP44, ARHGAP5, ARHGDIB, ARHGEF10L, ARHGEF18, ARHGEF5, ARID1B, ARID5A, ARID5B, ARIH2, ARL14EP, ARL2BP, ARL4A, ARL4C, ARL4D, ARL6IP6, ARMC5, ARMC8, ARMC9, ARMCX5, ARNT2, ARPC1B, ARPC2, ARPC5, ARPIN, ARRB2, ARRDC2, ARRDC3, ARSD, ARSL, ARV1, BMAL1, NAXE

Column: 41419_2025_7799_MOESM1_ESM.pdf-26-ASAP2
Genes (93): ASB1, ASB10, ASB13, ASB9, ASCC3, ASF1B, ASGR1, ASGR2, ASIC4, ASL, ASNS, ASPA, ASPH, ASPHD1, ASPM, ASS1, ASTN2, ASXL1, ATAD3B, ATF3, ATG12, ATG16L2, ATG2A, ATG4A, ATG4B, ATG5, ATL2, ATOH8, ATP10B, ATP13A1, ATP13A2, ATP1A2, ATP1A3, ATP1A4, ATP1B1, ATP1B3, ATP2A2, ATP2B1, ATP2B4, ATP5F1A, ATP5IF1, ATP5MC1, ATP5MC2, ATP5MC3, ATP5ME, ATP5MG, ATP5MGL, ATP5PB, ATP5PD, ATP5PF, ATP5PO, ATP6V0A1, ATP6V0C, ATP6V0E2, ATP6V1D, ATP7A, ATP7B, ATP8B1, ATPAF2, ATR, ATRX, ATXN10, ATXN1L, ATXN2L, ATXN7L2, AUH, AUNIP, AUP1, AURKA, AVPI1, AXL, AZGP1, AZI2, AZIN1, B3GALNT2, B3GNT3, B3GNT5, B3GNT7, B4GALNT1, B4GALT2, B4GALT3, B4GALT4, B4GALT5, B4GAT1, B9D1, B9D2, BAAT, BACE1, BACE2, BACH1, BAG1, BAG2, PGGHG

Column: 41419_2025_7799_MOESM1_ESM.pdf-27-BAI2
Genes (92): ABTB3, ARMH4, BAIAP2, BAIAP2L1, BAIAP2L2, BAK1, BAMBI, BANP, BARD1, BATF2, BAX, BAZ1A, BAZ1B, BBC3, BBIP1, BBOX1, BBS10, BBS4, BBS5, BBS9, BBX, BCAT2, BCDIN3D, BCHE, BCKDHA, BCKDHB, BCL2L1, BCL2L11, BCL2L12, BCL2L15, BCL2L2, BCL6, BCL7C, BCL9L, BCLAF1, BCO2, BDH1, BFAR, BFSP1, BHMT2, BICD2, BID, BIN3, BIRC2, BIRC3, BIRC5, BIVM, BKGD, BLCAP, BLNK, BMP1, BMP2, BMPER, BMPR1A, BNIP3, BNIP3L, BOD1L1, BOLA1, BOLA2B, BPHL, BRCA1, BRD2, BRD3, BRD8, BRF1, BRINP1, BRIX1, BRMS1, BRWD1, BSDC1, BSG, BTBD1, BTD, BTF3L4, BTG1, BTG3, BTNL8, BUB1, BUB1B, BUB3, BYSL, BZW2, C10orf88, C11orf52, C14orf132, CFAP68, DEPP1, DGLUCY, ERG28, IFTAP, RIOX1, UQCC6

Column: 41419_2025_7799_MOESM1_ESM.pdf-28-C15orf52
Genes (80): ADISSP, AOPEP, ARLN, BACC1, BORCS6, C15orf61, C16orf95, C17orf107, C19orf12, C19orf25, C19orf44, C1D, C1GALT1, C1QL1, C1QTNF1, C1QTNF4, C1R, C1RL, C1S, C1orf115, C1orf122, C1orf159, C1orf21, C1orf226, C1orf50, C1orf52, C1orf53, C1orf56, C2, C21orf58, C2CD2L, C2CD3, C2CD4C, C2orf69, C2orf72, C2orf76, C3, C3AR1, C3orf38, C3orf52, C4B, C4BPA, C4BPB, C4orf46, C5, C5orf63, C6, C6orf136, C8A, C8B, C8G, C8orf44-SGK3, C8orf58, C8orf82, CFAP107, CFAP418, CLMB, DCPH1, EPOP, FIRRM, FSAF1, GATD3, ILRUN, MTRES1, NDUFAF8, NICOL1, PEX39, RAB5IF, RIMOC1, RTL10, SAMTOR, SHFL, STMP1, STPG3, TEDC2, TIMM29, TRAPPC14, TRMO, TSLIG2, VXN

Column: 41419_2025_7799_MOESM1_ESM.pdf-29-C9orf40
Genes (91): C9orf85, CA12, CA2, CA6, CA9, CAAP1, CAB39, CABLES1, CABP5, CACFD1, CACNA1C, CACNA1H, CACNB3, CACTIN, CACYBP, CAD, CADM1, CALCOCO2, CALCR, CALM1, CALML4, CALU, CAMK1D, CAMK2D, CAMK2N1, CAMK2N2, CAMSAP2, CAP1, CAPN2, CAPN5, CAPNS2, CAPZB, CARD14, CARD6, CARHSP1, CARM1, CARS2, CASK, CASKIN1, CASP1, CASP10, CASP2, CAST, CASZ1, CAT, CATSPERG, CAV1, CAV2, CAV3, CBFB, CBR1, CBR4, CBS, CBX1, CBX2, CBX3, CBX5, CBX7, CC2D1B, CCBE1, CCDC102A, CCDC106, CCDC125, CCDC136, CCDC137, CCDC14, CCDC149, CCDC170, CCDC171, CCDC172, CCDC177, CCDC178, CCDC25, CCDC28A, CCDC3, CCDC34, CCDC50, CCDC51, CCDC57, CCDC59, CCDC6, CCDC69, CCDC71L, CCDC77, CCDC80, CCDC85C, CCDC86, KYAT1, KYAT3, SVBP, ZNG1E

Column: 41419_2025_7799_MOESM1_ESM.pdf-30-CCDC88B
Genes (96): CCK, CCL15, CCL2, CCL20, CCL24, CCM2, CCNA2, CCNB1, CCNB1IP1, CCNE1, CCNE2, CCNH, CCNI, CCNK, CCNL1, CCNL2, CCNO, CCRL2, CCSAP, CCT4, CCT6A, CCZ1, CD109, CD14, CD151, CD164L2, CD24, CD276, CD2BP2, CD300E, CD302, CD320, CD4, CD44, CD46, CD55, CD68, CD70, CD72, CD82, CD9, CD99, CDA, CDADC1, CDC14B, CDC14C, CDC20, CDC25B, CDC26, CDC34, CDC37, CDC37L1, CDC42, CDC42EP1, CDC42EP2, CDC45, CDC5L, CDC7, CDCA2, CDCA3, CDCA5, CDCA7, CDCA7L, CDCA8, CDCP2, CDH1, CDH10, CDH11, CDH16, CDH18, CDH19, CDH2, CDH22, CDIP1, CDK1, CDK10, CDK2AP2, CDK3, CDK4, CDK5R1, CDK5RAP2, CDK5RAP3, CDK6, CDK9, CDKN1A, CDKN1B, CDKN2A, CDKN2C, CDKN2D, CDKN3, CDO1, CDPF1, CDR2L, CDT1, CDX1, POLR1G

Column: 41419_2025_7799_MOESM1_ESM.pdf-31-CEACAM19
Genes (93): CEACAM20, CEBPA, CEBPB, CEBPG, CEBPZOS, CENPA, CENPC, CENPF, CENPH, CENPM, CENPN, CENPP, CENPQ, CENPU, CENPW, CEP104, CEP250, CEP295, CEP350, CEP41, CEP55, CEP70, CEP78, CERCAM, CERS4, CERS5, CERS6, CES1, CES2, CFAP36, CFAP70, CFB, CFH, CFHR1, CFHR2, CFHR3, CFHR4, CFI, CFL1, CGN, CGNL1, CHAF1A, CHAF1B, CHAT, CHCHD10, CHCHD4, CHCHD7, CHD1, CHD1L, CHD2, CHD3, CHD4, CHD9, CHDH, CHKB, CHML, CHMP2A, CHMP2B, CHMP3, CHN2, CHORDC1, CHP1, CHPF2, CHPT1, CHRAC1, CHRD, CHRDL2, CHST1, CHST12, CHST13, CHST3, CHST4, CHST6, CHST8, CHTF18, CHUK, CIAO1, CIB2, CIC, CIDEB, CIDEC, CINP, CISD1, CISH, CIT, CITED4, CKAP2, CKAP4, CKAP5, CKB, CKLF, CPAP, UTP4

Column: 41419_2025_7799_MOESM1_ESM.pdf-32-CKS2
Genes (94): CERT1, CLASP1, CLCC1, CLCN5, CLCN7, CLDN1, CLDN14, CLDN19, CLDN23, CLDN3, CLDN7, CLDND1, CLEC16A, CLEC2D, CLEC3B, CLGN, CLHC1, CLIC1, CLIC4, CLIC5, CLIP2, CLIP4, CLK1, CLMN, CLN6, CLPB, CLRN3, CLSTN1, CLSTN3, CLTCL1, CLU, CLYBL, CMC1, CMC4, CMIP, CMTM8, CNDP2, CNFN, CNGB1, CNIH1, CNKSR3, CNN1, CNN2, CNN3, CNNM2, CNNM3, CNOT3, CNOT7, CNPY3, CNST, CNTNAP2, CNTROB, COA3, COA4, COA5, COBL, COBLL1, COG8, COL11A2, COL12A1, COL16A1, COL18A1, COL4A1, COL4A2, COL4A4, COL4A5, COL4A6, COL5A1, COL8A1, COL8A2, COLGALT1, COMMD3, COMMD4, COMMD8, COMTD1, COPA, COPZ2, COQ10A, COQ5, COQ9, CORO1C, CORO2A, CORT, COX11, COX14, COX20, COX5A, COX5B, COX6A1, COX6A2, COX6B1, COX6B2, COX6C, IFT38

Column: 41419_2025_7799_MOESM1_ESM.pdf-33-COX7C
Genes (89): COX8A, CP, CPB2, CPEB4, CPNE1, CPNE2, CPS1, CPSF3, CPSF4, CPSF6, CPT1A, CPT2, CPTP, CRACR2A, CRACR2B, CRADD, CRAT, CRB3, CRBN, CREB3, CREB3L1, CREB3L2, CREB3L3, CREBRF, CREG1, CRELD1, CRIP2, CRIPT, CRLS1, CROCC, CRTC1, CRY2, CRYAA, CRYAB, CRYL1, CRYM, CRYZ, CS, CSAG1, CSE1L, CSF1, CSNK1D, CSNK1G2, CSNK2A1, CSRP2, CST3, CST5, CSTB, CSTF1, CSTF2, CSTF2T, CT45A1, CT47A11, CT55, CTAGE4, CTBP2, CTDSP1, CTDSP2, CTDSPL, CTH, CTNNA1, CTNNAL1, CTNNBIP1, CTPS1, CTRB2, CTSC, CTSD, CTSF, CTSH, CTSO, CTTN, CTXN1, CUEDC1, CUL4B, CUL5, CUL7, CUL9, CUX1, CXADR, CXCL1, CXCL13, CXCL16, CXCL2, CXCL5, CXCL8, CXCR3, CXXC1, EZHIP, MIA2

Column: 41419_2025_7799_MOESM1_ESM.pdf-34-CYB561
Genes (89): CCN1, CYB5A, CYB5D1, CYB5D2, CYB5R3, CYBRD1, CYC1, CYCS, CYGB, CYP1A1, CYP1A2, CYP1B1, CYP20A1, CYP27A1, CYP2A13, CYP2A7, CYP2B6, CYP2C18, CYP2C19, CYP2C8, CYP2C9, CYP2E1, CYP2J2, CYP2U1, CYP3A4, CYP3A5, CYP3A7, CYP4A11, CYP4B1, CYP4F11, CYP4F12, CYP4F2, CYP4F22, CYP4F3, CYP4F8, CYP51A1, CYP7B1, CYP8B1, CYSTM1, CYTH2, CYTH3, D2HGDH, DAB2, DACH1, DACT1, DAO, DAPK2, DAXX, DAZAP1, DAZAP2, DBI, DBN1, DBNL, DBT, DCAF11, DCAF13, DCAF16, DCAF4L2, DCAF6, DCBLD1, DCBLD2, DCLK1, DCN, DCPS, DCTN1, DCUN1D1, DCUN1D5, DCXR, DDA1, DDAH1, DDB2, DDC, DDIAS, DDIT3, DDR1, DDT, DDTL, DDX10, DDX11, DDX18, DDX19A, DDX23, DDX39A, DDX3X, DDX42, DDX5, DDX51, TKFC, ZFTRAF1

Column: 41419_2025_7799_MOESM1_ESM.pdf-35-DEAF1
Genes (89): DECR1, DECR2, DEDD2, DEF8, DEFB1, DEFB132, DEGS2, DEK, DENND2D, DENND4B, DENND5A, DENND5B, DEPDC1, DEPDC7, DEPTOR, DERL1, DERL3, DEXI, DGAT1, DGAT2, DGCR2, DGCR6L, DGKA, DGKD, DGKQ, DGKZ, DHCR24, DHCR7, DHFR, DHODH, DHRS1, DHRS12, DHRS3, DHRS4, DHRS4L2, DHRS7, DHRSX, DHTKD1, DHX16, DHX58, DHX9, DIABLO, DIAPH1, DIAPH3, DIRAS1, DIS3L, DISP2, DKK1, DLAT, DLGAP4, DLGAP5, DLK2, DLX5, DMAP1, DMGDH, DMKN, DMTF1, DNAAF5, DNAH14, DNAJA1, DNAJA2, DNAJB4, DNAJB5, DNAJB6, DNAJB9, DNAJC1, DNAJC10, DNAJC13, DNAJC19, DNAJC2, DNAJC21, DNAJC25, DNAJC3, DNAJC30, DNAJC4, DNAJC6, DNAJC9, DNLZ, DNM1, DNMT1, DNMT3A, DNPH1, DNTTIP2, DOCK4, DOHH, DOK3, DOK7, DOLPP1, GSDME

Column: 41419_2025_7799_MOESM1_ESM.pdf-36-DOT1L
Genes (93): DPAGT1, DPEP3, DPM3, DPP7, DPP9, DPT, DPY19L1, DPYD, DPYSL3, DPYSL4, DRAM1, DSE, DSG2, DSN1, DSP, DST, DSTN, DTL, DTX2, DTYMK, DUS3L, DUSP1, DUSP14, DUSP23, DUSP28, DUSP6, DUSP8, DUSP9, DUT, DXO, DYNC1H1, DYNC1LI2, DYNLL1, DYNLL2, DYNLT3, DYSF, E2F1, E2F2, E2F3, E2F6, E2F7, E4F1, EAPP, EBNA1BP2, EBP, EBPL, ECHDC1, ECHDC2, ECHDC3, ECHS1, ECI1, ECI2, ECM1, EDA2R, EDIL3, EDN1, EEF1A2, EEF1D, EEF1E1, EEF2K, EEF2KMT, EFCAB11, EFCAB14, EFEMP1, EFHD2, EFNA1, EFNB1, EGFL7, EGFR, EGLN1, EGLN3, EHBP1, EHBP1L1, EHD1, EHD2, EHHADH, EHMT2, EID2, EIF1, EIF1AX, EIF1AY, EIF2AK4, EIF2S1, EIF3B, EIF3D, EIF3I, EIF3J, EIF3K, EIF4E, EIF4EBP1, EIF4EBP2, EIF4ENIF1, EIF4G3

Column: 41419_2025_7799_MOESM1_ESM.pdf-37-ELAVL1
Genes (98): ELF1, ELF3, ELF4, ELFN2, ELL2, ELMOD2, ELOVL5, ELP3, ELP5, EMB, EMC1, EMC2, EMC8, EMC9, EMILIN1, EMILIN3, EML1, EMP1, EMP2, EMP3, EMX1, EN2, ENAH, ENDOD1, ENDOG, ENDOV, ENHO, ENKD1, ENPP1, ENPP2, ENPP4, ENTPD1, ENTPD4, ENTPD8, ENY2, EPAS1, EPB41L1, EPB41L3, EPB41L4A, EPB41L4B, EPB41L5, EPDR1, EPHB2, EPHB4, EPHB6, EPHX1, EPHX2, EPHX3, EPRS1, EPS15, EPS8L3, ERAP2, ERBB3, ERCC2, ERCC5, ERCC8, ERGIC1, ERGIC2, ERH, ERI1, ERI2, ERICH2, ERICH4, ERICH5, ERMARD, ERO1A, ERP27, ERRFI1, ERVMER34-1, ESF1, ESPN, ESRP2, ESRRA, ETFA, ETFB, ETFDH, ETHE1, ETNK2, ETNPPL, ETV1, EVA1C, EVL, EVPL, EVX1, EWSR1, EXO5, EXOC3L1, EXOC6, EXOC7, EXOSC2, EXOSC3, EXOSC8, EXOSC9, EXT1, EXT2, EYA1, EZH1, SELENOI

Column: 41419_2025_7799_MOESM1_ESM.pdf-38-F10
Genes (88): ATOSA, ATOSB, CCNQ, CIAO2A, CYRIB, DENND10, DIPK1B, ENTREP3, F11, F11R, F12, F13B, F2, F2R, F2RL1, F3, F5, F8A1, F9, FABP1, FADS1, FADS3, FAH, FAHD1, FAHD2A, FAIM, FAM107A, FAM107B, FAM110A, FAM110C, FAM111B, FAM117A, FAM120A, FAM120AOS, FAM120C, FAM131C, FAM13A, FAM13B, FAM149B1, FAM151A, FAM162A, FAM171A1, FAM174B, FAM178B, FAM181A, FAM199X, FAM20A, FAM20C, FAM216A, FAM219A, FAM222B, FAM228B, FAM24B, FAM47E, FAM53C, FAM78B, FAM86B2, FAM89B, FANCC, FANCE, FANCF, FANCG, FANCI, FANCM, FARP1, FARSB, FAS, FHIP1B, FHIP2B, GASK1B, LRATD1, MCRIP2, MIGA1, MINDY1, PABIR1, PRXL2A, PSME3IP1, RETREG1, RETREG3, SACK1D, SINHCAF, SIRAL2, TAFA2, TENT5A, TENT5C, TIMCC, TLCD3A, WASHC2C

Column: 41419_2025_7799_MOESM1_ESM.pdf-39-FASTKD1
Genes (83): CEP43, FAT1, FAXDC2, FBH1, FBLIM1, FBLL1, FBLN1, FBRSL1, FBXL16, FBXL17, FBXL7, FBXO10, FBXO24, FBXO31, FBXO32, FBXO33, FBXO41, FBXO5, FBXO6, FBXW7, FCER1G, FCGRT, FCHO1, FCHSD2, FDFT1, FDPS, FDX1, FDX2, FDXR, FEM1C, FEN1, FETUB, FGA, FGB, FGFR1, FGFR2, FGFR3, FGFR4, FGG, FGGY, FGL1, FH, FHL1, FHL2, FIBCD1, FIGNL2, FJX1, FKBP11, FKBP14, FKBP1A, FKBP3, FKBP5, FKRP, FLCN, FLNA, FLNB, FLRT3, FLVCR1, FMNL2, FMO3, FMO4, FMO5, FN1, FN3KRP, FNBP1, FNDC3A, FNDC4, FOLR1, FOLR3, FOSL2, FOXK2, FOXL1, FOXN2, FOXO3, FOXQ1, FOXRED2, FPGS, FPGT, FPR1, FRAT1, FRAT2, FRK, FRMD3

Column: 41419_2025_7799_MOESM1_ESM.pdf-40-FRMD4B
Genes (94): CASTOR1, CASTOR2, FCSK, FRMD6, FRMPD3, FSD1, FST, FSTL1, FSTL3, FTL, FTSJ1, FUBP1, FUNDC2, FUOM, FUS, FUT8, FXN, FXYD3, FXYD5, FYN, FZD2, FZD4, FZD5, FZD6, FZD8, G0S2, G3BP1, G6PC1, GABARAPL1, GABARAPL2, GADD45A, GADD45B, GADD45G, GAGE7, GAL3ST1, GALK1, GALK2, GALM, GALNT1, GALNT10, GALNT18, GALNT7, GALT, GAMT, GAPDH, GAR1, GAREM1, GART, GAS2, GATA4, GATA6, GATAD2A, GATM, GBA1, GBA3, GBE1, GBGT1, GBP2, GBP6, GC, GCA, GCC2, GCDH, GCGR, GCH1, GCHFR, GCKR, GCLC, GCN1, GCSH, GDA, GDF15, GDI1, GEMIN4, GEMIN6, GFER, GFM2, GFOD1, GFOD2, GFRA1, GGA1, GGCT, GGCX, GGN, GGT1, GGT5, GHITM, GHR, GID4, GID8, GIN1, GINS1, GINS2, NIPSNAP2

Column: 41419_2025_7799_MOESM1_ESM.pdf-41-GINS4
Genes (84): ADGRA3, ADGRG1, ADGRV1, GIPC1, GJB1, GKAP1, GLA, GLCCI1, GLDC, GLI3, GLIPR1, GLIPR2, GLIS1, GLOD4, GLP2R, GLRX, GLRX3, GLRX5, GLS, GLS2, GLTPD2, GLUD1, GLUD2, GLUL, GLYAT, GLYATL1, GLYCTK, GM2A, GMNN, GMPR, GMPR2, GMPS, GNA12, GNA13, GNAI2, GNAI3, GNAO1, GNAZ, GNB1L, GNE, GNG10, GNG4, GNL1, GNL2, GNL3L, GNMT, GNPTAB, GOLGA3, GOLGA6L4, GOLGA6L9, GOLGA8R, GOLGB1, GOLM1, GOLPH3L, GOLT1A, GOPC, GOSR1, GOT1, GP1BB, GP9, GPANK1, GPATCH4, GPC1, GPC2, GPC4, GPCPD1, GPD1, GPD2, GPER1, GPHN, GPI, GPM6B, GPN2, GPN3, GPR119, GPR152, GPR155, GPR25, GPR87, GPR88, GPRASP2, GPRC5B, GPRC5C, NOP53

Column: 41419_2025_7799_MOESM1_ESM.pdf-42-GPSM1
Genes (88): GPSM3, GPT, GPX1, GPX2, GPX3, GPX4, GPX8, GRAMD1C, GRAMD4, GRB14, GRB7, GRHPR, GRIA3, GRIN2C, GRIPAP1, GRK5, GRPEL2, GRTP1, GSDMB, GSDMD, GSG1, GSK3A, GSK3B, GSTA2, GSTA5, GSTK1, GSTO1, GSTT1, GSTT2, GSTT2B, GSTZ1, GTF2A2, GTF2H5, GTPBP2, GTPBP4, GULP1, GYPA, GYPC, GYS1, GZMM, H1-0, H2AX, H2AZ1, H2AZ2, H3-3A, H3-5, HAAO, HABP2, HABP4, HACL1, HADH, HAGH, HAO1, HAO2, HAUS1, HAUS5, HAUS6, HAUS7, HBP1, HBS1L, HBZ, HCCS, HCFC2, HCN2, HDAC3, HDAC6, HDAC7, HDDC3, HDGF, HDGFL2, HDHD2, HDLBP, HEATR1, HEBP1, HECTD3, HEG1, HELZ2, HERC1, HERC4, HERPUD1, HES4, HES6, HEXIM1, HEXIM2, HGD, HHAT, HJV, MACROH2A1

Column: 41419_2025_7799_MOESM1_ESM.pdf-43-HIBCH
Genes (85): H1-2, H1-5, H2AC13, H2AC19, H2AC4, H2AC6, H2AC7, H2AC8, H2BC11, H2BC12, H2BC13, H2BC14, H2BC15, H2BC17, H2BC18, H2BC3, H2BC5, H3-4, H3C1, H3C10, H3C12, H3C13, H3C2, H3C3, H3C4, H3C6, H3C7, H3C8, H4C1, H4C11, H4C12, H4C13, H4C15, H4C2, H4C3, H4C4, H4C6, H4C8, H4C9, HIC2, HIF1A, HIF3A, HIGD1A, HILPDA, HINT2, HIPK2, HIRA, HIVEP2, HJURP, HKDC1, HLA-A, HLA-DMA, HLA-DMB, HLA-DRA, HLA-DRB3, HLA-DRB4, HLA-DRB5, HLF, HLTF, HM13, HMCES, HMG20B, HMGA1, HMGB1, HMGB2, HMGB3, HMGCL, HMGCR, HMGCS1, HMGCS2, HMGN2, HMGXB3, HMGXB4, HMHB1, HMMR, HMOX2, HNF1A, HNMT, HNRNPA0, HNRNPA1, HNRNPA1L2, HNRNPA3, HNRNPD, HNRNPDL, JPT1

Column: 41419_2025_7799_MOESM1_ESM.pdf-44-HNRNPLL
Genes (91): CILK1, HNRNPU, HOGA1, HOMER2, HOMER3, HOOK3, HOPX, HOXA10, HOXA3, HOXB13, HOXB9, HOXC9, HP, HPGD, HPN, HPR, HPS1, HPS6, HPX, HR, HRAS, HRCT1, HRG, HS6ST1, HSBP1L1, HSD11B1, HSD11B2, HSD17B10, HSD17B11, HSD17B12, HSD17B2, HSD17B4, HSD17B6, HSD17B8, HSD3B7, HSF1, HSP90AA1, HSP90AB1, HSP90B1, HSPA14, HSPA4L, HSPB1, HSPB3, HSPB8, HSPBAP1, HSPE1, HSPG2, HSPH1, HTATSF1, HTT, HUWE1, HYAL1, HYAL4, HYI, HYKK, IAH1, IAPP, IARS1, ICAM1, ICAM3, ICMT, ID1, ID2, ID3, IDE, IDH1, IDH2, IDNK, IDS, IDUA, IER3, IER5, IFFO1, IFFO2, IFI27, IFI27L2, IFI44, IFIH1, IFIT1, IFIT2, IFIT3, IFITM3, IFNGR2, IFRD1, IFRD2, IFT122, IFT20, IFT80, PLAAT1, PLAAT5, RIDA

Column: 41419_2025_7799_MOESM1_ESM.pdf-45-IGBP1
Genes (93): BPNT2, FAM234A, HACL2, IGF1R, IGF2BP2, IGF2BP3, IGF2R, IGFBP1, IGFBP2, IGFBP3, IGFBP4, IGFBP6, IGFBP7, IGFL3, IGFLR1, IGSF9, IHH, IKBIP, IKBKB, IKBKG, IL11RA, IL13RA1, IL15, IL15RA, IL17RC, IL18, IL1R1, IL1R2, IL22RA1, IL27RA, IL2RG, IL6R, IL6ST, IL7R, ILF3, IMP3, IMPA1, IMPDH1, INAFM1, INF2, INHBB, INIP, INPP5A, INPP5D, INPP5K, INPPL1, INSIG1, INSR, INTS4, INTS6, IP6K3, IPO4, IPO5, IPO7, IPO8, IQCJ-SCHIP1, IQCK, IQGAP1, IQGAP2, IQGAP3, IQSEC1, IQSEC2, IQSEC3, IRAK1, IRF1, IRF3, IRF5, IRF7, IRF8, ISCA2, ISCU, ISG20, ISOC1, ITCH, ITGA1, ITGA10, ITGA11, ITGA3, ITGA5, ITGA6, ITGA7, ITGAV, ITGB1, ITGB3BP, ITGB4, ITIH1, ITIH2, ITIH4, ITPKA, ITPKC, ITPR3, ITPRIP, IVD

Column: 41419_2025_7799_MOESM1_ESM.pdf-46-JADE1
Genes (97): DENND11, ECPAS, IQCN, JAG1, JAGN1, JAK1, JARID2, JCAD, JDP2, JMJD4, JMJD6, JMJD7-PLA2G4B, JMY, JOSD1, JPH1, JPH2, JUN, JUND, JUP, KANK1, KANK3, KAT2A, KAT2B, KAT8, KBTBD13, KBTBD6, KCNB1, KCND3, KCNH3, KCNJ16, KCNJ8, KCNK1, KCNK15, KCNK5, KCNMB1, KCNMB4, KCP, KCTD1, KCTD21, KCTD3, KCTD6, KCTD9, KDELR3, KDM2A, KDM4A, KDM4B, KDM8, KDR, KDSR, KHDRBS1, KHDRBS3, KHK, KHNYN, KIAA0040, KIAA0319L, KIAA0586, KIAA0753, KIAA0930, KIAA1143, KIAA1191, KIAA1217, KIAA1549, KIAA1671, KIAA2013, KIF11, KIF13B, KIF1B, KIF22, KIF23, KIF26B, KIF2A, KIF2C, KIF5B, KIFC2, KIFC3, KIRREL1, KITLG, KLC1, KLC2, KLF11, KLF12, KLF13, KLF3, KLF5, KLF9, KLHDC2, KLHDC9, MATCAP1, MYORG, PCLAF, POGLUT3, PUM3, RESF1, SHTN1, SLC60A2, USF3, WDR97

Column: 41419_2025_7799_MOESM1_ESM.pdf-47-KLHL29
Genes (96): KLHL29, KLHL5, KLHL7, KLHL9, KLKB1, KLLN, KLRG2, KMT2A, KMT2E, KNG1, KNSTRN, KPNA2, KPNA3, KPNA4, KPNB1, KRABD4, KRT19, KRT222, KRT4, KRT5, KRT6A, KRT7, KRT73, KRT8, KRT81, KRT83, KRTAP1-3, KRTAP1-4, KRTAP10-10, KRTAP2-1, KRTAP2-4, KRTAP3-3, KRTAP5-11, KRTAP5-2, KRTAP5-4, KRTAP9-1, KRTAP9-6, KYNU, L2HGDH, L3HYPDH, LACTB2, LAD1, LAMA1, LAMA3, LAMA5, LAMB1, LAMB3, LAMC1, LAMP2, LAMTOR5, LAP3, LAPTM4A, LARGE1, LARP1B, LARP4, LARP6, LARS1, LASP1, LAT, LBHD1, LBX2, LCE1A, LCE1C, LCE1D, LCE1E, LCN2, LDHB, LDHC, LDHD, LEAP2, LEF1, LEMD2, LEPR, LEPROTL1, LETM1, LETMD1, LFNG, LGALS1, LGALS3, LGALS4, LGALS8, LGALSL, LGR4, LGR6, LHB, LHFPL2, LHFPL6, LHPP, LHX2, LIF, LIG1, LIMD1, LIMK1, LIMK2, LIMS1, LIMS2

Column: 41419_2025_7799_MOESM1_ESM.pdf-51-LSM7
Genes (91): LSM8, LSP1, LSR, LSS, LTB4R2, LTBP3, LTBP4, LUC7L, LUC7L2, LUM, LUZP4, LY6D, LY6E, LY6G6D, LY9, LY96, LYAR, LYPD1, LYPLA2, LYPLAL1, LYRM9, LYSMD1, LYSMD4, LZTS1, LZTS2, MAB21L2, MAD2L1, MADD, MAFA, MAFB, MAFF, MAFG, MAFK, MAGEA1, MAGEA6, MAGED4B, MAGT1, MAL2, MAMLD1, MAN1A1, MAN1A2, MAN1B1, MAN2C1, MANEA, MANEAL, MAOA, MAOB, MAP2, MAP2K3, MAP2K4, MAP3K13, MAP3K3, MAP3K4, MAP3K5, MAP3K6, MAP3K9, MAP4, MAP4K5, MAP7, MAP7D1, MAP7D2, MAP7D3, MAPK7, MAPKAP1, MAPKAPK3, MAPKBP1, MAPRE1, MAPRE2, MAPT, MARCHF6, MARCKS, MARCKSL1, MARVELD2, MAST2, MAST4, MAT1A, MATR3, MAVS, MBD1, MBIP, MBLAC1, MBLAC2, MBOAT7, MBP, MCCC1, MCCC2, MCEE, MCM2, MCM3, MTARC1, MTARC2

Column: 41419_2025_7799_MOESM1_ESM.pdf-52-MCM4
Genes (83): BORCS8, MCM5, MCM7, MCM8, MCRS1, MCTP1, MCUR1, MDC1, MDGA1, MDH1, MDH1B, MDK, MDM2, MDP1, ME3, MEAF6, MECOM, MED11, MED15, MED18, MED25, MED26, MEFV, MEGF6, MEGF9, MELK, MESP1, MEST, MET, METRNL, METTL1, METTL15, METTL25, METTL8, MEX3D, MFAP3L, MFF, MFGE8, MFN1, MFN2, MFSD1, MFSD11, MFSD2A, MFSD6, MGA, MGAT1, MGAT2, MGAT4A, MGLL, MGME1, MGMT, MGP, MGST1, MGST2, MIA2, MIA3, MIB2, MICA, MICALL1, MICALL2, MICB, MICOS10, MICOS10-NBL1, MID1IP1, MIDN, MIEF1, MIEN1, MIER3, MIF, MIS18A, MITD1, MITF, MKKS, MKLN1, MKNK1, MRTFA, OGA, SLC33A2, SLC67A2, SLC75A1, TLNRD1, TMT1A, TMT1B
